Paper: PMC4013162 (part 2 of 3)
Source: Rummagene, which extracts columns of genes from supplementary tables. Genes are given as human symbols even where the study used another organism, and not in the table's order.

Column: cc-13-1115-s01.xls-Suppl_Tab1_2-Unnamed_16
Genes (46): PSMA5, KNL1, POLR2G, CCN1, ALKBH2, SMARCA4, LIG4, MED16, LDB1, MCMBP, ZNF684, ATM, BIRC5, FEZ1, NEDD1, ARHGEF11, NEK2, STMN1, KMT2A, HINFP, MTF1, NUSAP1, KIN, OIP5, PPP2R2D, RPS27L, GRK2, NCOA4, SKA1, TRMT13, PDCD11, TFB2M, CAPRIN1, TAOK3, ANAPC16, CENPV, CREM, RAN, CCNH, TRIM33, KDM5B, WAC, OGA, NDC80, RFC5, FBH1

Column: cc-13-1115-s01.xls-Suppl_Tab1_2-Unnamed_17
Genes (47): ZNF496, NOTCH2, CTR9, SCMH1, HINFP, TCF7L2, LMO4, WAPL, LZTS2, RAD51, FOS, NFYC, TP53BP1, E2F3, SUPT5H, SPC24, DNA2, NCOA4, RPS6KB2, TFAM, LDB1, ZNF281, CDCA5, RFX5, YWHAE, IGHMBP2, MCMBP, MOV10, RACGAP1, CDK1, APBB1, INCENP, UBC, RPA2, TAOK3, FOXJ3, INO80, TRIM11, ARID5B, SKA1, NSL1, USP10, REC8, SKA2, KRT18, GTF2F1, ING4

Column: cc-13-1115-s01.xls-Suppl_Tab1_2-Unnamed_18
Genes (48): CSNK1D, MEN1, NUMA1, CIAO2A, ATM, SKA3, ADAR, CEP164, RFX5, CDIP1, RAG1, ARID5B, TIRAP, ERCC2, MCMBP, CTR9, BUB1, INCENP, TFB2M, POLE2, NDC80, PSMC6, HDAC4, ENSA, UBC, PPP2R2D, ALKBH1, FOXJ3, GATA3, TBPL1, MIS12, JMJD1C, CDK1, NFIA, RBM15, PTGS2, ZNF496, YAF2, SUFU, ZWILCH, NEDD1, LSM10, MMS19, MACROH2A2, CCNY, APBB1, SPC24, MAN1A2

Column: cc-13-1115-s01.xls-Suppl_Tab1_2-Unnamed_19
Genes (50): POLR1B, ZNF496, NUP85, CLASP1, RAG1, PSMA3, PSMB3, CEP192, DDB1, PSMC6, MOV10, GLMP, TCF7L2, SIK3, CALCOCO1, CCN1, RPS6KA4, POGZ, CDCA5, POLL, TP53BP1, SUFU, SKA1, ANXA11, BUB1, TAF11, ZFYVE26, CHD6, MXI1, CDKN1B, PSMD13, NEK2, SMAD3, IGHMBP2, DYNLL1, MZT1, CNOT12, BANF1, ITGB3BP, MIS12, MRPS21, ZRANB2, CELF1, GATA3, CDK1, TET1, CEP164, PBXIP1, KMT5B, WAC

Column: cc-13-1115-s01.xls-Suppl_Tab1_2-Unnamed_20
Genes (48): TP53BP2, ANAPC16, TARBP1, BIRC5, GTF2B, RPS6KA4, ZEB1, ACTL6A, TP53, IFT46, MED23, NUMA1, GATA3, ATM, HINFP, CLASP1, SPC24, LMO4, WNK1, ARRB1, NEDD1, MMS19, MEN1, PPP2R5C, MIS12, CDCA5, EVI5, PSMD13, ZNF281, MACROH2A2, APBB1, MXI1, MLH3, INCENP, PSMA3, BAMBI, HIPK1, MPHOSPH9, MED4, POLR1A, WAPL, TNRC6A, JMJD1C, DLGAP5, TARS2, PPP2R1A, SPC25, CENPL

Column: cc-13-1115-s01.xls-Suppl_Tab1_2-Unnamed_21
Genes (49): ZBTB7B, XRCC3, CDKN1B, CNOT12, KMT2A, DKK1, IRAK4, ZEB1, AKT1, PSME2, USP2, CDCA5, NCAPD2, RFC5, AKAP11, NCOA6, GTF2I, SMARCC1, YEATS4, ALMS1, RFX5, ATM, BBC3, ARL3, ZNF496, AURKB, SPC25, WAC, PSRC1, SKA2, NEK2, PPP2R5C, NFATC4, BUB1, TCF7L2, LZTS2, LDB1, POLR2L, DGKZ, HDAC5, KDM5B, MMS19, GATA3, SS18L1, DNA2, CSF1, RELA, TXNIP, NUP85

Column: cc-13-1115-s01.xls-Suppl_Tab1_2-Unnamed_22
Genes (49): POLR2K, RAD51, KNL1, AURKB, DDB2, EIF4B, PRPF19, MEN1, APBB1, HINFP, GATA3, KMT2A, GLMP, PSMA5, CENPU, RBM15, BCCIP, POLR2F, KMT5B, CLASP1, NCOA4, WAC, UBTF, ARID5B, NUP107, DYNLL1, SETDB1, MCMBP, CPAP, ING4, RPS27A, CEP164, NDC80, METTL25B, DSN1, CENPV, NSL1, OGA, MAPRE1, TRIM11, PSME2, RFC5, ATP23, LDB1, NUSAP1, NOLC1, TRIP4, BAMBI, ARRB1

Column: cc-13-1115-s01.xls-Suppl_Tab1_2-Unnamed_23
Genes (48): DSN1, PSMD4, ZEB1, HAUS2, TUBA4A, SMARCA4, YEATS4, MORF4L1, SEC13, PSMD14, POLR2G, APBB1, KNL1, MED30, TARBP2, CENPH, CCNB2, SKA1, TAOK3, HINFP, MZT1, PPP2R2D, HDAC7, LDB1, INCENP, CDCA5, DDB1, UAP1, TFAM, SUFU, SPC25, IVNS1ABP, CENPV, CCNY, SGO1, PML, POLR2H, ETS1, ZNF496, KIN, ARRB1, SKA2, PHF21A, TUBA1A, NOTCH2, MAPKAPK5, MOV10, SF1

Column: cc-13-1115-s01.xls-Suppl_Tab1_2-Unnamed_24
Genes (47): GATA3, TTC8, NFRKB, PLCB1, NUMA1, CDK9, ENSA, GATAD2A, NEDD1, BCL9L, CCNB2, GTF2A2, KMT5B, IGHMBP2, DIP2B, SS18L1, SKA2, PHF21A, CDK7, ZWILCH, PBX1, NPM1, INO80, UBC, SF1, CCND1, MAD2L1, MAP3K12, SGO1, IL6R, PPP2R1A, DKK1, HIPK1, TUBGCP4, TRDMT1, RBM38, MEN1, ATXN2, CDK1, PRKAB1, DNA2, MCMBP, SEC13, NCOA4, ZNF281, TET1, TCF7L2

Column: cc-13-1115-s01.xls-Suppl_Tab1_2-Unnamed_25
Genes (48): ANAPC16, TGFB1I1, ULK1, WAPL, CDCA5, BCL9L, DSN1, SGO1, GCN1, CENPK, LDB1, DNMT1, ZBTB7B, KDM5B, PSMD2, ZWILCH, CCND1, MAPRE1, DNA2, NCAPD2, CTR9, ZEB1, NUMA1, PML, CEP164, TCF7L2, TAF9, TXNIP, CDK1, TP53BP1, NDC80, CUL4A, POU2F1, TFAM, ZMIZ1, ERCC2, MAD2L1, POGZ, RAN, ATF7IP, DYNC1H1, CENPU, MEN1, BAZ2A, SP1, MAP2K5, MED12, KMT5B

Column: cc-13-1115-s01.xls-Suppl_Tab1_2-Unnamed_26
Genes (49): KIF23, AEBP2, NUP107, CDC25A, CENPU, PRICKLE1, MAP3K12, BLZF1, ATM, MCMBP, CCNB1, UBE2N, MMS19, NOLC1, NFRKB, MAD2L1, SIRT2, RAG1, CCNH, ELK4, NR3C1, TAF1, SPC25, ARRB1, DKK1, CENPL, KMT5B, PML, IGHMBP2, HELB, ZSWIM7, SETDB1, CDCA5, MTRF1, TP63, BCCIP, NDRG2, SGO1, SKA1, NUP37, ATF7IP, ZMIZ1, CDK1, PSMC6, LZTS2, LMNA, CREBBP, PSMA4, CPAP

Column: cc-13-1115-s01.xls-Suppl_Tab1_2-Unnamed_27
Genes (51): CENPQ, WAPL, CEP70, HDAC7, MED21, PSMA3, BRD7, RPS27L, ARRB1, YEATS4, MAD2L1, PPP2R1A, PPP1CA, DSN1, TCF7L2, NEK2, PSMC6, PSMD6, RDM1, CENPU, SUFU, RPS6KA4, ARID5B, SKA3, NOLC1, CEP164, PPP2R3C, KATNB1, SPC24, AEBP2, HINFP, CENPH, NUP107, CCNB1, HAT1, POLL, RAD51AP1, PSMD4, MED14, NFRKB, NGDN, TET1, TAOK3, TSEN15, IFI16, E2F3, PSMD13, PSMA4, MPHOSPH9, BATF3, KDM2B

Column: cc-13-1115-s01.xls-Suppl_Tab1_2-Unnamed_28
Genes (49): SGO1, INCENP, MMS19, SMARCD1, ANAPC4, BRD4, ZMIZ1, HINFP, ATP23, PPP2R5C, VDR, SKA3, EIF5, RPS27L, ORC6, ARID2, RFC5, DNMT1, SNRPE, CCNB1, REC8, IL6R, USP22, CDK8, PARP1, CENPH, SPDL1, PBX1, PSMD13, MCMBP, NUP85, CDKN3, MYB, CDKN1A, NCAPD2, RECQL5, NIN, SUFU, DNMT3A, AEBP2, SIRT3, PRMT5, MED21, NSL1, TCF7L2, CENPU, TBPL1, NEDD1, ATM

Column: cc-13-1115-s01.xls-Suppl_Tab1_2-Unnamed_29
Genes (47): MAD2L1, HDAC2, KMT2A, PKN1, NEDD1, CENPH, MYO6, RARG, PHF21A, RAN, POLR2L, PLK4, ARID2, ZFP36L1, TDG, DLGAP5, NAB2, CCND1, LDB1, TFB2M, POU2F1, BIRC5, CENPK, ZBTB7B, PSMA3, SPDL1, REC8, PPP2R2D, CCNB1, RTF1, SPC24, NAE1, ORC6, LRPPRC, DGKZ, DCLK1, TAF11, SMARCD1, TCF7L2, PRMT5, LIN9, GNAS, PPFIBP2, TCF3, GALNT2, NOLC1, MBD6

Column: cc-13-1115-s01.xls-Suppl_Tab1_2-Unnamed_30
Genes (50): LDB1, AURKB, SPDL1, SUPT3H, YEATS4, NAB2, ATM, CEP164, DNMT3A, BOD1, COG2, SWAP70, ZFYVE26, CRTC1, VDR, TCF7L2, TSN, FBXW7, ADCK1, CENPK, PICK1, NEK9, NFYB, DYNC1H1, SMARCD1, APBB1, HELB, ABLIM1, SUV39H2, SIPA1, BUB1, BLZF1, PSME2, NAE1, DLGAP5, CCNA2, MEN1, BAG6, LMNA, MORF4L1, CENPH, GATA3, UNG, DNA2, CNOT2, CBX3, NUP37, AKT1, PSMB3, RAN

Column: cc-13-1115-s01.xls-Suppl_Tab1_2-Unnamed_31
Genes (52): ANAPC10, PHF21A, PSME2, TIAL1, NUP107, NUP43, RPL22, RELA, NIPBL, SPDL1, BOD1, NEK9, IFI16, ZEB1, CCNY, KNL1, LIMD1, MED23, TEAD1, CNOT2, DLGAP5, HINFP, PSMB1, CREBBP, VEGFB, MYH10, PSMB3, PRRX1, WAPL, YEATS4, ING4, CENPK, PRPF19, BUB1, RFC5, MARK3, OASL, MMS19, BIRC5, PMS1, ELK3, LRP6, BAZ2A, THBS1, RAG1, CCNE1, CLASP1, PPP4R3A, CCND1, MPHOSPH9, BAZ1B, CEP164

Column: cc-13-1115-s01.xls-Suppl_Tab1_2-Unnamed_32
Genes (50): RECQL, RFC5, TUBA1B, MAP3K9, PTGES3, HAUS2, BIRC5, GTF2I, MED16, SKA3, CLASP1, KNL1, PBX1, HMGB1, RPS6KA4, ELK3, TFAM, DCTN3, USP22, RNF2, CENPK, RAN, ZBTB17, CCNB1, CENPP, IGHMBP2, HINFP, MCMBP, CDK1, POLE2, ANAPC11, UBE2B, CNOT12, NUP43, EIF2AK4, NCOR1, NIFK, PCNA, PSMC2, DDB2, CDCA5, CREBZF, NUSAP1, HDAC7, LDB1, ATM, TEAD1, ING4, CENPQ, DDB1

Column: cc-13-1115-s01.xls-Suppl_Tab1_2-Unnamed_33
Genes (48): NUP37, POLR2K, NUMA1, CENPV, PSMD13, AKT1, PSMD10, CENPH, CDCA5, NR3C1, NUP43, ANKRD49, HINFP, BOD1, SMC1A, MAP3K12, NUSAP1, RAN, ANAPC11, ABLIM1, CDK7, SMAD3, INPPL1, TCF3, MED4, TCF7L2, TP53, SPC25, USP2, ANAPC16, TUBGCP4, ING4, HDAC7, NCOA6, RPS6KA4, HAUS2, SMUG1, ECE1, POU2F1, POLR2G, MDM4, CENPI, DCTN3, NEK9, PCGF2, MEN1, TUBA1A, REC8

Column: cc-13-1115-s01.xls-Suppl_Tab1_2-Unnamed_34
Genes (44): IGHMBP2, NUMA1, CENPP, SIRT5, MED30, LZTS2, VDR, SKA3, INCENP, TEAD1, TP53, PTTG1, SKA2, APBB1, ERCC2, HINFP, MAP3K12, KMT2A, UBE2N, NCAPD2, ING4, DYNC1H1, HAUS2, CCNG1, CDKN1B, PML, SS18L1, SETMAR, RBBP7, LGMN, TRAF5, GTF2F1, CDCA5, SMAD3, HDAC5, BLZF1, CENPI, BAZ2A, CCNB2, MMS19, RACGAP1, YBX3, NUP43, RUNX3

Column: cc-13-1115-s01.xls-Suppl_Tab1_2-Unnamed_35
Genes (46): PHB1, DYRK1B, SRP14, CCNB2, ARNT2, TUBGCP4, ERCC2, ATF7IP, CDC42BPB, YAF2, RPS27A, KMT5B, DSN1, CDK9, SMARCA1, CCNH, YBX3, KDM1B, CSK, CCND1, NOLC1, NUP37, ZWILCH, DDB1, ACTL6A, SMC1A, RPS6KA4, CDKN1B, NCAPD2, SIRT3, CENPI, PRRX1, CCNB1IP1, BAZ2A, ZNF678, SYF2, CBX3, SKA1, CRY1, LDB1, SPDL1, ATM, HINFP, TOX4, UBE2N, NFRKB

Column: cc-13-1115-s01.xls-Suppl_Tab1_2-Unnamed_36
Genes (48): ERCC2, CALCOCO1, ATM, RPS27L, DOT1L, KDM2B, RAD51AP1, REC8, CEP164, AKT1, PSMD14, SGO1, SEC13, TCF7L2, UBE2N, MED12, PTGES3, STRAP, APBB1, ARRB1, PML, ALX4, DCTN3, FOXP1, ZWILCH, CDKN1B, PPP4C, CCNB2, HMGA1, MEF2A, LSM10, STAG2, PHF21A, NUP107, RGS14, RERE, LPIN1, RAB35, BAD, RPS27A, ANKRD49, DLGAP5, YAF2, CDKN1A, RNF2, KIF23, PHRF1, ALKBH2

Column: cc-13-1115-s01.xls-Suppl_Tab1_2-Unnamed_37
Genes (46): MLH3, KIF25, KATNB1, PPP2R5C, PSMA4, PSMD14, PHF21A, EIF2AK4, INO80, RMDN2, TAF1, AKAP9, MRPS15, TP53BP1, KIF23, NUP107, ALX4, TEAD1, ASF1A, YEATS4, TNRC6A, HINFP, MEN1, NUP37, NAB2, KDM2B, BCCIP, CDKN1B, SGO1, CHD8, SMARCA4, ZBTB17, EPAS1, RFC4, SMC1A, UBC, KMT2A, RGS2, CEP164, PAWR, CELF1, NCAPD2, RGS12, CALCOCO1, SKA3, BUB1

Column: cc-13-1115-s01.xls-Suppl_Tab1_2-Unnamed_38
Genes (42): ELK3, ZNF436, HINFP, ABCB1, PRMT5, MRPS35, NOAZFP, POLR2G, NEDD1, DDX54, PKN1, NUP43, POLR2L, MDM4, PAWR, MED14, MEN1, ANAPC1, ALMS1, EHMT2, CUL4A, MAP2K5, MLH3, MTF1, RBPJ, ARPP19, MAD2L1, GTF2A2, OIP5, NEK9, YEATS4, FHL2, PPP2R2D, CPAP, CHD8, INO80, CARHSP1, BUB1, RBM19, CDCA5, DRC4, AEBP2

Column: cc-13-1115-s01.xls-Suppl_Tab1_2-Unnamed_39
Genes (41): ATP23, ANAPC1, USP7, MED13L, NEDD1, PRMT5, MND1, RPS27L, WWP2, SKA3, PABPC4, RIF1, ORC4, ARPP19, RPGRIP1L, ARID2, LIG4, DDX54, DSCC1, FOSL1, RFC5, ORC6, TCF3, CNOT12, ALKBH1, PCM1, MAPKAPK2, OIP5, DNA2, CLK3, KNL1, RELA, HMGB1, HDAC2, ING4, KMT2A, MAD2L1, SAP130, HMGB2, ID3, APBB1

Column: cc-13-1115-s01.xls-Suppl_Tab1_2-Unnamed_40
Genes (43): ZFYVE26, CENPU, ZFPM1, PARPBP, SF1, MAPK3, ARPP19, CEP78, HINFP, NUDT21, KATNB1, RBM38, MED13L, FOSL1, BTG4, LIG4, NCOA6, SCMH1, USP9X, RAD51, SRRT, SMARCD1, DYNLL1, ORC4, CREBZF, TIGD4, PRPF19, HMGB2, YBX3, CLASP1, TRAF5, NCOR2, HMGB1, ALX4, SIRT2, RFC5, KNL1, RUNX3, ANXA11, ORC6, RTF1, AKAP13, GINS2

Column: cc-13-1115-s01.xls-Suppl_Tab1_2-Unnamed_41
Genes (41): FANCM, FLI1, RBM38, MEN1, HMG20A, YEATS4, PSMB3, NUSAP1, CCNB1, SLC25A5, MIS12, LIG4, CENPU, MRTFA, KMT2E, FOXJ3, SRP9, TDG, ARRB1, DDB1, NCOR2, CREBBP, KATNB1, ULK3, NUMB, MAPRE1, RTF1, POLE4, SAP18, YAF2, RAN, MEAF6, USP2, DCTN3, CDC45, MSH3, RAP1GAP2, DYNLL1, CASC3, RAD51, WAPL

Column: cc-13-1115-s01.xls-Suppl_Tab1_2-Unnamed_42
Genes (45): CDC45, EEF2K, ETS1, NUP85, PICALM, RELA, SAP18, BCL9L, USP7, RFC5, TOX4, BIRC5, PRICKLE1, CENPH, ARL3, HMG20A, MED4, ZNF678, MTF1, UNG, CHEK2, MPHOSPH6, CTIF, HAT1, TUBA1A, DEAF1, NHERF1, CDKN1B, NEK9, MEN1, CDCA5, CCNB1, RAN, POLE2, MORF4L1, NR2C2, HAUS2, BAZ1B, XRCC4, STAG2, FOXO4, AURKA, BRD7, ZWILCH, TUT4

Column: cc-13-1115-s01.xls-Suppl_Tab1_2-Unnamed_43
Genes (44): XRCC4, BCL9L, SAP130, RERE, RAD50, CDKN1B, NAE1, MYH9, SCMH1, CENPH, ZRANB2, MED4, ZFYVE26, TUBA1A, TAF1, MIS12, RFC5, NUMA1, CCNB2, PPP4C, ING4, NUP37, REC8, EHMT1, MORF4L1, ATF7IP, HDAC7, BRD7, CHEK2, DNMT3A, MCMBP, POLR2L, KLF12, FOSL1, CTNNB1, SMC1A, USP2, CDCA5, BIRC5, CINP, INO80, YWHAE, UBE2E1, LSM14A

Column: cc-13-1115-s01.xls-Suppl_Tab1_2-Unnamed_44
Genes (42): FOXJ3, MLH3, PPP2R5C, MPHOSPH9, SGO1, KLF12, NFRKB, ZFP36, KNL1, ANAPC11, HDAC4, SAP130, ARRB1, SMARCC1, NUP37, GTF2B, BTG4, KLHDC3, PSMD2, PHKB, SPDL1, ZWILCH, VDR, RBM3, ETS1, HDAC7, STRAP, RFC5, FLII, ZNHIT3, PSMD13, INO80, ING4, NFATC4, ZBTB17, PSMB3, NUP85, CPSF7, OIP5, MEF2A, UBE2E1, CSNK1D

Column: cc-13-1115-s01.xls-Suppl_Tab1_2-Unnamed_45
Genes (42): NUSAP1, UBC, NFATC4, CREBBP, PRIM2, CEP192, ATF7IP, MPHOSPH9, NCAPD2, MAEA, ALKBH1, TARBP2, OIP5, BIRC5, RARG, MAPK3, PHF8, ZNF436, CCNB1IP1, PRKAB1, AURKB, PSMD2, HDAC4, B9D1, F3, SOX9, KIF23, THRA, PICALM, TP63, CENPK, INCENP, RAD51AP1, RELA, TRIP4, INO80, WWTR1, HLCS, RECQL, TUT4, PPP1R15A, MAP3K12

Column: cc-13-1115-s01.xls-Suppl_Tab1_2-Unnamed_46
Genes (42): RPS9, FOSL1, HLCS, MLH3, PML, MAML3, MDC1, IFT20, ING4, CENPV, HAUS2, TRIP4, ANAPC11, TP63, INO80, ATRX, MAD2L1, MED21, BIRC5, CSNK2A2, BAZ2A, BOD1, KDM6B, CREBBP, CINP, CCND1, CDC25A, BCL9L, NAB2, SETMAR, ITGB3BP, NCAPD2, CDKN1B, SMUG1, CCNE1, OIP5, STRAP, CUL4A, BCAS2, ID3, MYBBP1A, UBC

Column: cc-13-1115-s01.xls-Suppl_Tab1_2-Unnamed_47
Genes (43): ANAPC11, NUP107, CUL4A, MINK1, XRCC3, BRPF1, PML, TCF3, PSMD6, SOX9, ETS1, AP5Z1, CDC25A, CENPQ, AURKB, MEIS2, PAWR, SKA3, TP53, SKA2, ATM, CCNB1, TP53BP1, MKS1, IRAK4, PTGES3, OIP5, ALKBH1, NUP43, KDM6B, RUNX3, DEPDC1, UBE2N, ARRB1, NOTCH2, MED21, PPP2R1A, ELK3, SETMAR, LRP6, ATF7IP, SUB1, CCNB2

Column: cc-13-1115-s01.xls-Suppl_Tab1_2-Unnamed_48
Genes (42): MKNK2, PSMD6, CEP164, CREBZF, NCOR1, TCF3, SMARCD1, PRDM4, ATR, CBX3, DAXX, TNFRSF1A, BMAL2, CRY1, MEIS2, ZRANB2, ATF7IP, ATP23, UBE2E1, ARPP19, PIF1, TP53, TUBD1, KNL1, SKA3, RAD51, RPA3, NDC80, CPAP, PUM1, UBE2N, YEATS4, CENPV, SPDL1, TP53BP1, ZWILCH, MAP2K3, RFX5, BRPF1, SOX9, KDM2B, CDK7

Column: cc-13-1115-s01.xls-Suppl_Tab1_2-Unnamed_49
Genes (43): MORF4L1, TP53BP1, CDKN2D, ATXN7, RFC4, KDM2B, JMY, REC8, NUP43, CPAP, ISOC2, ZZZ3, POLM, ALKBH2, KIF23, RAD51, ATF1, SMARCA4, NEDD1, MED21, ORC6, GTF2A2, UBE2E1, HINFP, IRAK4, KATNB1, HELB, CENPV, ETS1, ATR, TAOK3, NPM1, BAZ1B, STAT3, MEAF6, NCOR1, NCOR2, KSR1, SKA2, ING4, EXOC7, SKA1, ADAR

Column: cc-13-1115-s01.xls-Suppl_Tab1_2-Unnamed_50
Genes (42): NOL6, LIG4, INO80, USP22, TGFB1I1, HMGB1, NCK2, RFC4, MTF1, YBX3, CSNK1D, PSMC6, IRAK4, CENPV, CBX3, TAOK3, NUSAP1, TXNL4A, FANCI, MIS12, UBC, APBB1, NDC80, DPM3, GTF2B, NR4A1, RGS14, TDG, ACTL6A, ANAPC4, WNK4, INSR, RNF14, RFC5, HDAC5, ATXN7, REC8, NFRKB, GTF2A2, SMARCD1, BRD4, MPHOSPH6

Column: cc-13-1115-s01.xls-Suppl_Tab1_2-Unnamed_51
Genes (43): SKA1, SMARCD1, PRKAB1, TCF4, YAF2, ZWILCH, GLMP, HSBP1, MAP3K3, NSMCE2, CCNG2, CUL4A, UBC, OIP5, PSMC6, DCTN3, PSRC1, KLF12, EIF4E2, TTK, MED21, BRD4, SP1, NUP85, BAZ1B, REC8, ANAPC4, CDKN3, SF1, ACTL6A, INO80, UNG, ATF1, TCERG1, TGFB1I1, PCGF2, MIS12, USP22, RRM2, CEP192, YEATS2, SPC24, SCMH1

Column: cc-13-1115-s01.xls-Suppl_Tab1_2-Unnamed_52
Genes (42): ARPP19, PSMA3, BMAL2, MEN1, MVB12A, CDKN3, TRIM33, SIRT2, PCGF2, DYNLL1, SMC1A, CCNB1IP1, ARID4A, FOXJ3, YEATS4, BIRC5, PUM2, PRICKLE1, YEATS2, TNKS, NUP85, TXNL4A, PSMC6, TP53BP1, ABRAXAS1, CREBBP, MRPL24, MORF4L1, PPARGC1B, CUL4A, HDAC5, CCNG2, RPS27A, NR4A1, PRKDC, AURKB, HSBP1, RFC5, WDR82, ATF1, SMARCA4, FBXO5

Column: cc-13-1115-s01.xls-Suppl_Tab1_2-Unnamed_53
Genes (41): RAD54B, MED16, WWC1, DYNC1H1, MAD2L1, CREBBP, HMGB1, WDR82, ATF1, MRPS14, CDKN3, SPC24, ERCC2, NR4A1, RNF10, TUT4, ABRAXAS1, PSMA3, RPS27L, DSCC1, SMG6, HDAC5, BUB1, HDAC7, JDP2, MEF2A, BAP1, KATNB1, CHD8, BRD7, ERN1, EIF2AK3, PHB1, BIRC5, ALMS1, DYNLT1, SP1, CDCA5, NOTCH2, CCNE1, RAN

Column: cc-13-1115-s01.xls-Suppl_Tab1_2-Unnamed_54
Genes (41): MBTD1, BCAR1, PRMT5, MSL2, RFX5, CCNA2, INO80, PSMD14, BRD7, NPM1, RAN, ING4, ANAPC1, DYNC1H1, CGRRF1, BAP1, DYNC2LI1, LIG4, TARBP2, RBM38, EDEM3, CBX3, VDR, CENPP, PHB1, MAD2L1, ITGB3BP, TP53, USP10, TCF3, SP1, MED31, ANAPC11, CSNK1D, PPP1CA, ATRX, SIRT2, RPS27A, PSME2, ZNF219, NR4A1

Column: cc-13-1115-s01.xls-Suppl_Tab1_2-Unnamed_55
Genes (40): MAP2K7, CNOT2, FANCM, PSMA3, CHD8, MBTD1, NCOR1, GTF2F1, CCNB1IP1, TUBA1A, MSL2, CLASP1, POLB, YEATS4, SP1, SERBP1, AURKA, AURKB, IVNS1ABP, REST, FAAP100, ANAPC10, POLE2, POGZ, MIS12, CCNA2, OIP5, RECQL, ACIN1, TAF9, DCTN3, E2F6, DOT1L, NUMA1, TNFRSF1A, MDH1, RARG, BUB1, PSMD14, MED31

Column: cc-13-1115-s01.xls-Suppl_Tab1_2-Unnamed_56
Genes (38): DOT1L, NCOR1, CLASP1, CENPI, SPC25, PRMT5, HMGA1, DLGAP5, HMG20B, TNRC6B, TP53, BUB1, MTUS1, PSMC6, CRTC2, HOPX, ANAPC10, PSME2, DNMT1, RAB11FIP4, REST, TP53BP1, ANAPC1, CCNB1, DIRAS3, CEP68, LRP6, POLE2, USP22, SMUG1, ZNF281, RACGAP1, BAZ2A, PPP2R5C, PKN1, RNF10, YEATS4, BTG4

Column: cc-13-1115-s01.xls-Suppl_Tab1_2-Unnamed_57
Genes (39): PRMT5, MAST3, USP2, HOPX, NR1D1, PSMA3, CENPV, ANAPC1, MAPK1, HMG20B, SIRT2, PBXIP1, DEPDC1, RMDN1, BIRC5, BAZ2A, PIF1, POLE2, YAF2, CCNB1, SNX6, CLASP1, DLGAP5, TNFRSF1A, ALMS1, HSF2, ZSWIM7, USP22, CNOT2, PAWR, NUP37, RAN, STAG2, NEK9, CCNG1, ORC4, MAPRE1, SMARCA4, KDM5B

Column: cc-13-1115-s01.xls-Suppl_Tab1_2-Unnamed_58
Genes (41): PCGF2, AKT1, SPC25, DSN1, SMAD3, YBX3, DLGAP5, KDM2B, SMC1A, CCNB1, RDM1, ANAPC11, TBPL1, PTGES3, ELK4, PSME2, PKN1, TNFRSF1A, ACVR1, ORC4, NCAPD2, MBD1, POLDIP3, RBBP6, NR1D1, KNL1, CCNG1, GON4L, TOP3A, SMARCA4, LPIN1, PPP2R5C, DCTN3, PAK4, UBE2B, ZRANB2, RARG, TTLL4, MPHOSPH9, CDKN1A, SNRPF

Column: cc-13-1115-s01.xls-Suppl_Tab1_2-Unnamed_59
Genes (40): CLASP1, CDKN1B, ILKAP, SUPT5H, CALCOCO1, MAPRE1, CDKN1A, MBD1, UBE2N, DLGAP5, RECQL5, TUBA4A, TBL1X, TTK, AURKB, PML, KNL1, LTBP4, PSME2, MYD88, ZZZ3, TFAP2A, AURKA, JADE2, NUSAP1, GLMP, ELK3, SMARCA4, LRP6, NCOR2, UBE2B, SKA2, UBC, NR1D1, MLH3, EIF2D, ORC6, PKN1, TCF4, EPAS1

Column: cc-13-1115-s01.xls-Suppl_Tab1_2-Unnamed_60
Genes (39): JADE2, TTK, RTF1, TAF11, NUSAP1, POLE2, MYH10, MIS12, PPP1R13B, NSD1, YAF2, MKNK2, SMARCA4, MEF2A, NDFIP2, BATF3, NIF3L1, PLCB1, TCF3, LIMD1, ZNF140, HDAC7, CRY1, TCF4, NEK9, MDC1, CUL4A, KRT18, GTF2B, PKN1, SKA2, NFYB, SEC13, SUPT5H, HDGF, KIF4A, MAPRE1, DSN1, NDC80

Column: cc-13-1115-s01.xls-Suppl_Tab1_2-Unnamed_61
Genes (37): ZFYVE26, HMGB1, RBM39, PIN4, ARHGEF11, NUP107, PRKCD, MEIS2, TRERF1, ALKBH2, NUP85, PKN1, YBX3, STK36, EPRS1, SKA3, AKT1, SMARCA4, NSD1, RARG, HMG20A, TCF3, CENPV, VDR, PSMB1, MDC1, CEP192, RBM38, HAUS2, SGO1, CRTC1, TAF9, GINS1, DAPK3, AURKA, GLMN, CSNK1D

Column: cc-13-1115-s01.xls-Suppl_Tab1_2-Unnamed_62
Genes (41): KDM1B, PSRC1, FXR1, CRTC1, CPAP, SEC13, THBS1, TFCP2, DBF4, SKA2, MLH3, GLRX2, SMAD9, YEATS4, AURKA, PARP1, GLIS2, UBC, BIRC5, SUMO1, GORASP1, SLC25A5, VDR, MAPRE1, CALCOCO1, KLF12, DAPK3, NDC80, SUPT3H, ZNF85, PSMB1, PKN1, TAF9, MAP2K2, KNL1, CDKN2D, TUBGCP4, MORF4L1, CDC45, SKA1, DNMT1

Column: cc-13-1115-s01.xls-Suppl_Tab1_2-Unnamed_63
Genes (41): ZNF85, INO80, PSMC2, KNL1, CCNB2, ALKBH1, DYRK1B, NEDD1, ARID4A, EIF4G1, NDC80, CHEK2, CCT8, SKA1, ERCC2, TXNL4A, TARBP1, TRIP12, BRPF3, TRIM33, WWP2, CRTC1, KDM1B, MID1, CUL4A, NFYB, RARG, CCNE1, TFCP2, RAD51, PCNA, MED23, MED4, SGO1, CDC25A, ZNF281, REC8, SMG6, SIRT2, DNMT1, DBF4

Column: cc-13-1115-s01.xls-Suppl_Tab1_2-Unnamed_64
Genes (38): POU6F1, KDM5B, CCNE1, HSBP1, POLE4, ANAPC4, HDAC4, TP53, BRPF3, ZNF85, NUSAP1, NOTCH2, RPA3, SKA1, OIP5, CINP, UBE2E1, USP19, TFB2M, GORASP1, PSMC6, MED16, PSMC2, RFC5, RPS27A, AKT2, ZWILCH, CITED2, STAT2, EHMT2, JDP2, KLF12, CDC45, MAP7D3, SMARCA4, HMGB1, SIRT2, SPC24

Column: cc-13-1115-s01.xls-Suppl_Tab1_2-Unnamed_65
Genes (39): PMS1, ZMIZ2, EIF5A2, PLA2G6, BRD7, ORC5, PPP2R1A, PSMD2, POLE4, CCNE1, RARG, SUPT3H, COMMD7, HAUS2, MED16, XRCC3, CDKN3, ELK4, PRKAB1, CCNG2, GATA3, STAT6, RPA3, CREBBP, KIF23, EHMT2, CDC25A, SMAD9, HAT1, LIG4, FOS, RFX5, SIRT2, AURKB, ZNF219, CCNB2, TXNL4A, ERCC2, TCF3

Column: cc-13-1115-s01.xls-Suppl_Tab1_2-Unnamed_66
Genes (38): HDAC2, PMS1, MED16, MIS12, MED4, REC8, ZEB1, CHD8, TLE2, BATF3, THRA, SMARCAL1, PSMA4, TUBGCP4, NCOR1, RAD51, PRKD2, ORC5, TCF3, SUPT3H, DYNLL1, PAWR, CCNE2, CDC25A, NCOA6, HAT1, IGF2BP2, CGRRF1, TP63, ANAPC4, FANCL, PDS5A, KMT2E, POGZ, CALCOCO1, CTNNB1, CCNE1, ZWILCH

Column: cc-13-1115-s01.xls-Suppl_Tab1_2-Unnamed_67
Genes (40): TLE2, KDM6B, DNMT3A, DNMT1, PML, CPEB2, SMARCAL1, NYNRIN, HDAC2, TRIM24, PSMA3, TCF3, PSMD6, PARP1, CCNG2, ADCY3, CRTC2, BAZ2A, REV1, FANCG, SPC24, PRMT5, MAD2L1, BMPR2, SOX9, MED13L, GTF2F1, SIX4, KLF12, CCNB2, CENPV, CDC25A, RAN, TFAM, CCNE2, ZMYND8, SMAD3, INO80, PTPN23, HDAC9

Column: cc-13-1115-s01.xls-Suppl_Tab1_2-Unnamed_68
Genes (40): STK36, FOS, OIP5, METAP1, FANCM, GNAI2, PML, TP53, KDM2B, NRBF2, DYNC1H1, TRIM11, PSMA4, CDC14B, BUB1, SAP130, BRF1, CEP70, PDS5A, TBX20, FANCG, SPC24, TLE2, ING4, SOX9, ADAR, RUNX1, ZWILCH, HDAC9, NME6, SUMO1, STAT6, DYRK1B, CCNA2, SNX6, SIRT2, GTF2F1, TOP3A, DNMT3A, KMT2E

Column: cc-13-1115-s01.xls-Suppl_Tab1_2-Unnamed_69
Genes (40): MORF4L1, PARP3, PCGF2, CCNB1IP1, MAPK1, ANAPC1, MAD2L1, NFYB, ERF, PCNA, SMG6, RFC4, USP19, SMAD3, RIF1, TARBP1, FOS, PBXIP1, CDC14B, SAP130, KIF23, HDAC4, CHD8, TRIP4, TUBA1A, GTF2F1, NCOR1, ERCC2, ANAPC10, PSMA4, ING3, ENY2, FOXO4, ARPP19, KMT2E, HNRNPH3, DYRK1B, NCOR2, CDKN2AIP, SPEG

Column: cc-13-1115-s01.xls-Suppl_Tab1_2-Unnamed_70
Genes (40): HDAC4, PSMA4, ANAPC4, PML, ORC6, FOXO4, CPA4, DPM3, BUB1, CHD8, ING3, IRF2BP2, INO80, SIX4, ASXL1, PHF12, MED30, SEPSECS, NR1D1, RBFOX2, DYRK1B, PSMD6, SMAD3, CLASP1, MRPS11, CCNA2, MTERF2, ERF, CENPU, BRCC3, DNMT3A, SLMAP, RACGAP1, NCOR1, SAP18, NCOA6, MAP4K3, LPIN1, PSME2, SRGN

Column: cc-13-1115-s01.xls-Suppl_Tab1_2-Unnamed_71
Genes (40): MEF2A, EIF2AK3, CPA4, BRF1, ARL6, ERF, HNRNPD, RPS27L, AEN, ATR, EPAS1, GON4L, ANAPC10, SOD1, ASXL1, NCOA2, SPC25, PPARG, PCGF2, LPIN1, PLK4, INO80, HMGB1, POLE2, SKA2, ARNT2, BAZ1B, BRCC3, SEC24C, NIPBL, TFB2M, BUB1, KATNB1, PRDM4, SMC1A, CENPV, SS18L1, NUP37, ANAPC1, ACIN1

Column: cc-13-1115-s01.xls-Suppl_Tab1_2-Unnamed_72
Genes (39): PSMD10, RPS24, POLE2, NR1D1, BUB1, CHD6, OIP5, BAZ1B, MPHOSPH9, FBXW7, ZNF124, FANCI, MED4, CCNB1, MAPRE1, MEIS2, EPAS1, LPIN1, DLGAP5, GLMP, IFT122, RFC4, KDM7A, SLBP, E2F6, CLASP1, CDH13, MEF2A, SS18L1, POLR2F, CENPU, ORC6, PPP3CA, USP22, CTNNB1, MED13L, SMC1A, TRIP4, ZFX

Column: cc-13-1115-s01.xls-Suppl_Tab1_2-Unnamed_73
Genes (40): CENPH, EZH2, ORC4, ZFYVE26, ANAPC4, UBE2B, MED12, RPP30, SPC25, SGO1, MAP3K2, KDM7A, EPAS1, YEATS2, NIPBL, C1D, SMAD3, UBC, CHD6, NDC80, HLCS, KLF12, SETMAR, PSMD10, GLIS2, CYLD, MPHOSPH6, ARPP19, PPP3CA, STAT3, MEIS2, HDGF, CAMK2D, ZNF496, E2F6, GTF3A, MLH3, INO80, DSN1, PCGF2

Column: cc-13-1115-s01.xls-Suppl_Tab1_2-Unnamed_74
Genes (38): TAF1, SPC25, MLH3, MAPRE1, EPGN, HLCS, CCNB1, C1D, CAMK2D, HMGB1, EZH2, NEK9, TP53BP1, INO80, FOS, SKA1, GINS2, AURKA, PARP3, ORC6, FHL2, PAIP2, ACVR1, HDAC5, ARNT2, CREBBP, E2F6, FOXP1, NOLC1, KMT2C, CCNA2, TNRC6A, SETMAR, ARHGEF11, POC1A, GATA3, MPHOSPH8, PTTG1

Column: cc-13-1115-s01.xls-Suppl_Tab1_2-Unnamed_75
Genes (38): GLRX2, C1D, SUV39H2, BRPF1, MED14, RPS27L, ANAPC10, DSN1, MBD1, CENPH, CCNG2, CDK8, UBTF, ELP3, MED4, FHL2, KATNB1, TP53BP1, PDCD11, MYH9, MIS12, WWP2, KMT2C, AKT1, JDP2, GSK3B, BRD7, PHB1, MEF2A, CCNG1, SETMAR, RPS14, CCNA2, STK17B, ALKBH1, PLCB1, ACTL6A, SAP130

Column: cc-13-1115-s01.xls-Suppl_Tab1_2-Unnamed_76
Genes (39): PLK4, ABCF1, ZNF281, THBS1, HCFC1, MPHOSPH6, ANAPC10, UACA, IQCB1, SAP130, CSNK2A2, PTTG1, CLK1, MEIS2, SPDL1, FHL2, RAB18, PHB1, CUL4A, ELP3, UBE2E1, CINP, KLF12, TCF7L2, ASH2L, GTF2A2, SS18L1, SEC13, GATA2, HMG20B, HSBP1, CCNB1, MBTD1, CHD8, PSMB3, TRIB3, POLR2H, AURKA, BRPF1

Column: cc-13-1115-s01.xls-Suppl_Tab1_2-Unnamed_77
Genes (38): UBE2E1, CBFA2T2, SKA3, RGS14, NUP85, PRMT5, ATXN7, CASP7, CCDC14, ASH2L, GLIS2, CCNG1, VEGFA, MBD1, INO80, TRIB3, KDM5B, USP10, SMARCA4, BRD7, STK25, ENY2, GINS2, CCNB1, PCNA, SLBP, KNL1, ADD1, NAE1, CDK7, SON, WAC, XRCC3, SAP130, ASTE1, NDC80, SGO1, NFATC4

Column: cc-13-1115-s01.xls-Suppl_Tab1_2-Unnamed_78
Genes (38): CEP70, HTT, DSN1, TRIB3, MIS12, TP53BP1, ATR, DOT1L, SPDL1, ATXN7, CBFA2T2, MYH9, PPP2R1A, BIRC5, THRA, ELK4, EAPP, BAMBI, CDK7, NSD3, GORASP1, AURKA, SMARCA4, TGFB1I1, CPAP, KNL1, ACTL6A, QKI, NCOA6, CDIP1, PSTK, PSMB3, ARID4A, ENY2, RAD51, CENPK, CCNG1, APBB2

Column: cc-13-1115-s01.xls-Suppl_Tab1_2-Unnamed_79
Genes (38): PSMB3, ACTL6A, SOX9, BAG6, CCNG1, GNAI2, CCNH, LIG4, MAPK3, ZEB1, NCOA2, ZFP90, ANAPC11, RGS14, DGKQ, NCOA6, FOS, KIN, CBFA2T2, NFIX, NGFR, HMG20B, YEATS2, RFC4, RAD51, CDC25A, TCF3, CETN3, ZMYND8, NSD3, WDR19, BCR, NUSAP1, ABRAXAS1, HLCS, SIX4, GTF2A2, BATF3

Column: cc-13-1115-s01.xls-Suppl_Tab1_2-Unnamed_80
Genes (38): PSMB3, TRDMT1, PLK4, SMARCC1, CCNH, DNMT1, ZMYND8, YWHAE, TP53, BOD1, REC8, ZNF219, TCF12, NCOA2, EYA1, CREM, YEATS2, NUSAP1, ANAPC4, LIMK2, NCOA6, NEIL3, GTPBP8, CREBBP, E2F3, NUP85, EIF3B, GLIS2, CTBP1, SOX9, HAUS2, CHEK2, GATAD2A, SMARCA4, MED15, PARP1, MAD2L1, CENPK

Column: cc-13-1115-s01.xls-Suppl_Tab1_2-Unnamed_81
Genes (37): E2F3, ZNF488, RBFOX2, ZMYND8, APBB2, TUBGCP4, NCOR1, CENPQ, PSMC6, IL6, SMAD3, FAAP100, ABRAXAS1, SGO1, SMARCC1, MAPK3, WDR82, PKN1, CETN3, EYA1, AURKB, SPC24, ACTL6A, TGFB1I1, TRIM11, CCNG2, BIRC5, PPA1, MAPK1, SALL2, CCNA2, MED15, DUT, GMNN, CENPU, ZNF254, EHMT1

Column: cc-13-1115-s01.xls-Suppl_Tab1_2-Unnamed_82
Genes (37): POLE3, MORF4L1, ZFP90, ZNF345, MND1, WDR82, BRD4, TARBP1, CCNB1, TP63, EXOSC1, GPX3, PHF12, SRRT, RBFOX2, CDKN3, BRD7, EHMT1, TP53, NCOA4, ANAPC11, CDC25A, SUPT5H, CDKN1A, BAP1, CENPV, KIF25, CCNB2, UBE2D3, ANAPC10, MED15, MRTFA, BOD1, ARNT2, GMNN, CHEK2, ZFP36L1

Column: cc-13-1115-s01.xls-Suppl_Tab1_2-Unnamed_83
Genes (38): MSL2, MRTFA, SEC13, IRF2BP2, RBFOX2, BAP1, NR2C2, DKK1, PIK3CB, MMS19, CDKN1A, MEF2A, FANCI, SUPT5H, SKA2, NPM1, CDH13, SPDL1, JADE3, FHOD1, TRIM24, TCF3, CENPQ, PRIM2, YWHAE, FBXW7, ZWILCH, MBD5, PCGF2, PDS5A, NUP43, TP53, POLE3, HMGB2, ZSWIM7, SNRK, CGRRF1, BRF1

Column: cc-13-1115-s01.xls-Suppl_Tab1_2-Unnamed_84
Genes (37): MSL2, TFAM, MEIS2, CREBBP, SGO1, NR1D1, INO80, PTK2B, CSNK1D, KIF25, CCNB1, NR2C2, NSD1, CDK7, FBXO5, HDAC6, CTNNB1, TLE2, WWTR1, DAPK3, MRTFA, USP22, TFB2M, PRKCD, PRIM2, JADE3, AURKB, MAD2L1, RIF1, RTF1, HLTF, RDM1, LDB1, SMAD3, MAP2K3, NPM1, PSMA3

Column: cc-13-1115-s01.xls-Suppl_Tab1_2-Unnamed_85
Genes (37): POLK, REST, FBXO5, PSMB1, RGS14, MAPK3, CTNNB1, ERN1, KIF23, FZD2, TCF12, PHRF1, DNMT3A, WDR82, HDAC6, DYNC1H1, DYNLT1, NUP43, NCOR1, CCNA2, CLU, TAF9, MAEA, HLTF, NDC80, SKIL, RECQL5, STAT3, NR2C2, CDK1, INO80, ZNF124, UBE2B, TAF1, DNMT1, OIP5, KALRN

Column: cc-13-1115-s01.xls-Suppl_Tab1_2-Unnamed_86
Genes (35): TRIP4, RFC4, CTNNB1, SMARCA4, TP53BP1, TAF1, REST, ZNF496, ANAPC4, BRD7, ING2, ARID5B, MEF2C, SOX9, JMY, SMARCC1, MAP3K13, CENPV, FBXO5, LRPPRC, PSMB1, CCNG1, TEAD1, MPLKIP, PDE4D, HDAC5, DBF4, PML, SKIL, BRCC3, CEP192, RIDA, SIRT2, ANAPC10, CCNB1IP1

Column: cc-13-1115-s01.xls-Suppl_Tab1_2-Unnamed_87
Genes (38): PSME2, SMAD3, UBTF, BCOR, PSMA4, REST, CCNE1, CCNG2, SKIL, BUB1, DBF4, RPS27L, BRCC3, SMARCC1, SKA1, POC5, GTF2A2, CSNK1D, POLE4, WWTR1, PABPC1, NPM1, MSH3, PAK2, STING1, GATA3, CENPU, HOPX, HGF, LPIN1, SREBF1, NRBF2, DYNLT1, FHOD1, TOP3A, POLR2G, ING2, AKAP9

Column: cc-13-1115-s01.xls-Suppl_Tab1_2-Unnamed_88
Genes (36): AKAP9, GLIS2, NIPBL, ZC3HC1, PSMC2, TXNL4A, PDS5A, HUWE1, WWTR1, TET1, HAT1, CDKN1A, SUV39H2, PHB1, MAML3, FOXC1, CETN3, NEK10, PIF1, SKA2, CTBP1, XRCC4, BCOR, PPP1R15A, VEGFB, SMARCC1, MPLKIP, CLASP1, MAP2K3, HMG20A, POLE2, EIF3E, INO80, USP22, ABRAXAS1, NOAZFP

Column: cc-13-1115-s01.xls-Suppl_Tab1_2-Unnamed_89
Genes (38): ZMIZ1, CENPU, ARNT2, HGF, TTK, RAB18, MRPL49, RAD50, WWTR1, HOPX, CSNK1D, CCNB1, WWP2, CEP120, OIP5, CCNE1, PSMC2, PHF8, ING2, HUWE1, LRRCC1, FZD2, E2F6, ORC6, TCF3, RPA3, STAT3, CDKN2D, PLRG1, TSC1, MAD2L1, MBD1, SMARCAL1, GMNN, DLGAP5, NIFK, ULK4, MAML3

Column: cc-13-1115-s01.xls-Suppl_Tab1_2-Unnamed_90
Genes (36): MEF2A, ERCC2, CCNA2, HSBP1, ORC4, DCTN4, CCNB1, USP10, INSR, DNMT3A, GSK3B, ARPP19, MAML3, RPS6KB2, SOX9, RPA3, UBE2B, NDC80, ZFYVE26, MDC1, PLRG1, ABRAXAS1, ZC3HC1, HDAC5, SMARCA4, CENPH, HMGA1, PBK, ZNF518A, WAC, ABCB1, SUB1, PHF8, RBM3, PPP2R1A, PDS5A

Column: cc-13-1115-s01.xls-Suppl_Tab1_2-Unnamed_91
Genes (35): SPC25, FOXP4, MSH3, FBXO5, MEIS2, CDKN2D, NFIX, SREBF1, HCFC1, SUB1, CREBBP, IGHMBP2, CDK6, LRRCC1, NOLC1, DSCC1, PLRG1, CDK7, ERH, H2AZ1, CEP192, BBC3, MYLK, ABCB1, CENPH, ORC6, PTTG1, TCF3, NAE1, BAMBI, UBTF, ANAPC10, BOD1, SAP130, C1D

Column: cc-13-1115-s01.xls-Suppl_Tab1_2-Unnamed_92
Genes (36): MLH3, PSMB1, MRPL48, KATNB1, PHB1, GINS2, ATR, CDK6, FLNA, CENPP, SUFU, JMY, ORC5, PBK, SUMO1, RAD50, NPM1, RPS27A, USP22, SUB1, CDKN2D, HDAC4, MAD2L1, BRD4, PLCB1, TP53BP1, UBE2B, CEP57L1, SKA1, CDK7, MAPK3, GATAD2A, HMGB2, CCNB1, ZEB1, SRF

Column: cc-13-1115-s01.xls-Suppl_Tab1_2-Unnamed_93
Genes (35): RNF14, JMY, ESR1, SIRT2, MYEF2, ZNF254, NEK9, TNFAIP1, MXI1, DCTN3, PCM1, RIF1, UBE2B, DBF4, STAT3, ORC5, CENPH, CREM, TIGD4, TFAP2A, COL1A1, BMP2K, SPC24, ASXL1, MPHOSPH6, JADE2, CCNH, DSCC1, SS18L1, CENPU, SPCS2, BRD7, TXNL4A, HDAC4, CDK7

Column: cc-13-1115-s01.xls-Suppl_Tab1_2-Unnamed_94
Genes (35): POLH, KPNB1, SS18L1, TCF7L2, KDM3B, PSMC2, CINP, TCERG1, CENPU, JMY, CENPP, CCNB1, E2F5, KIF13A, PTTG1, COPS2, ZNF345, ZNF488, TCF4, PSMD14, BRD4, ERCC2, RNF14, PCM1, FHOD1, GINS2, CCNE1, PCNA, PLK4, HDAC5, PLCB1, DAXX, CDK7, KMT2A, USP9X

Column: cc-13-1115-s01.xls-Suppl_Tab1_2-Unnamed_95
Genes (35): CENPH, RPS27A, GTF2A2, NPM1, PTTG1, SMARCA4, DCTN3, E2F5, PCNA, CENPI, CCNB1, PPP2R1A, DSN1, SUPT5H, PMS1, UBTF, GAK, SOX9, RAI1, ASF1A, TUBE1, TAF11, GZF1, MIS12, RNF14, HINFP, TCERG1, CAV2, SIRT2, CCNG1, PPARGC1B, AKT1, DNAJC1, NCOA4, CCNE2
